Paper: PMC5987482 (part 2 of 15)
Source: Rummagene, which extracts columns of genes from supplementary tables. Genes are given as human symbols even where the study used another organism, and not in the table's order.

Column: 12864_2018_4810_MOESM2_ESM.xlsx-3N-Unnamed_7; 12864_2018_4810_MOESM3_ESM.xlsx-3N-Unnamed_32
Genes (2191): ORC3, ICOSLG, IL12A, AMT, CDK10, SORBS1, BOLA1, FAM156B, ELMO2, TMEM140, SYT16, TRO, FRMPD2, HSH2D, SLC39A11, TOP6BL, ZNF709, FAM24B, CYBRD1, OSER1, HNMT, B3GALT4, CAMK2N2, GPR12, KIAA0319, PRR19, FREM1, IL22RA1, KRTDAP, ACTBL2, MTHFR, PPFIA3, ZNF577, HVCN1, LIN37, HAVCR1, PCNT, PLIN2, CSTB, ZNF510, ANKRD13D, ST6GALNAC1, IDNK, TMEM8B, NTF3, SYNGR3, IRF2, STAT6, SFRP4, LRCH3, IL10RB, C1S, H6PD, CALHM2, SIGLEC11, GJC3, ADAMTS1, PLK3, ZNF114, LTBP3, PPP1R13L, HLA-F, TCTN2, ZNF229, GDPD1, ANKRD22, STYK1, FBXL2, ZNF527, RRAS, PCDHA10, ARHGEF17, SLC26A6, SPRR2G, HLA-DQB1, TEAD3, AVEN, CSKMT, LYRM1, TENM4, TRPC1, ALS2CL, PNPLA4, MAPK4, CCDC90B, BMP1, PLEKHA4, IKBKG, XAB2, CFAP263, MINDY4, ADPRH, DDX60L, RNF144B, TNFAIP3, CARD9, DNASE1L2, TRMU, CAT, MVD, SAMHD1, QTRT1, MAEA, MAP6, HCST, DCK, SLX1A, H4C15, ZNF436, ATOSB, EFCAB6, DDX60, PLEKHH3, IFIT2, CAP2, ZNF214, FBXO16, EIF5A2, TCN2, INMT, ST8SIA6, CCNO, ACBD7, OSMR, PRSS8, NAT2, DYNLRB1, HTR3A, DCPS, LGALS7, ZNF417, NMI, MON1A, PECR, MMP15, PMFBP1, CLIP3, CMPK2, PJVK, ING4, FGD4, SLC2A3, AKTIP, H2BC12, FHIP1A, FAS, KCNH5, CCL27, SHF, ZNF649, ZNF391, TIMP1, CLDND1, CYP2C18, AMOT, ATP6V1G1, LMOD3, BEX4, DENND2A, LNX1, CYBB, IL20RB, PDCL, SLIT3, STX11, GPR173, HTRA1, SLC35F6, LMO7, CNFN, EN1, JAK3, MLH3, NANOS3, CD1D, MKX, PTK2B, ZNF615, CYP39A1, ISYNA1, HCRT, ALKBH6, BOLA2B, LY6K, CTXN1, FCGBP, GPANK1, SLC25A52, PRSS3, PHF2, KRT222, ZNF563, SLC30A10, TSPAN31, SLC9A5, GAN, POC1B-GALNT4, STK36, FAM156A, NKX2-3, FLNC, DCTN6, PIEZO2, SERPINB6, APBB3, ACACB, FFAR4, NSUN7, STOX1, FHAD1, AP3B2, TRIM38, PPP1R3C, ADAM10, DORIP1, TRIM32, PDE9A, ST6GALNAC2, MCHR2, RAB43, ATN1, ZNF572, GPR153, CCDC146, NOL3, MAGED1, CTNND1, TMEM92, HAUS8, MED27, SLC14A2, GNG11, DNAH11, GPR39, CPNE1, VPS16, SEZ6L2, RSPH4A, MICA, ARHGEF5, PPEF2, LUM, VPS39, ZNF75D, RIBC2, FSBP, ADGRG4, NOP9, GUCA1B, IL1RAP, S100A16, KDM8, STMN1, RAB33A, EMILIN3, SACK1B, CUX2, C1QTNF3, ASB11, L3MBTL4, H2AC18, MSMO1, RAI2, ZNF141, GSDMC, SCN8A, PODXL2, PRDM5, MFAP2, MTLN, DNA2, RALGPS1, PGBDF, TBX19, AMPD3, KCNRG, SMTN, RYR1, TMSB4X, PRICKLE3, HPS1, APPL2, KIAA1549L, PNKD, SPACA9, ZNF701, ZNF616, DNAJC28, MPG, VAV3, RAB30, ZNF284, ZNF620, XRCC2, KCTD9, ZNF571, GRINA, ZNF431, EIF3C, PLAT, VPS9D1, NAIP, RIPOR2, LETM2, STRA6, PRKAR2A, CLSTN2, COL5A1, DCDC1, ADGRB2, IGFL2, FGD1, SHLD1, RILP, DHDH, MGST3, P2RY11, ASPSCR1, TMEM63C, PRR7, ZNF45, CABCOCO1, MYPN, MANEA, DLGAP4, NHLRC1, PALM, TMEM255A, FANK1, NICN1, CRB3, PRICKLE4, CNN1, NDST4, ITGA9, C5AR1, NR4A1, CLEC2B, GOLT1A, BARHL2, HARBI1, FAM86B1, METRNL, PGAP3, ABTB1, SNN, PAK3, POLR2J3, SRL, NOG, LMO1, ECEL1, LILRB3, IRS4, RSPH3, DAAM2, SULT1C2, SAMD15, STAC2, C2orf15, IFNLR1, KBTBD4, SLIT1, SPINT2, CLCN5, CSRP1, CLCN6, NR2E1, FFAR2, MTCL2, BORCS8-MEF2B, PRMT2, LENG1, VRK3, MLLT11, ADRA1A, EGFLAM, BLOC1S3, IFT172, IGFBP6, IRF6, SLC5A5, TASP1, CFAP210, U2AF1L4, OCEL1, COL6A1, CLHC1, MYL12A, MAPK11, NLRC5, OBSL1, TMEM178A, MAGED2, CCDC80, CYTH2, MANSC1, ATP1B4, PIH1D2, NLRP12, GFRAL, ZNF79, HRH1, FRRS1, PHOSPHO2-KLHL23, VIPR2, MAGED4, GPR85, PMF1-BGLAP, TCEAL9, CYP1A2, CFAP299, PRDM7, CXCL8, MAMDC4, NAT1, BEX2, JAM2, IFI27L1, SEC24B, MPPE1, HSD17B14, ADGRF4, AKR1C1, NCOA3, NPY, RHNO1, PLEKHM1, WDPCP, SYNJ2, KBTBD12, UCK1, VPS26C, CEP89, TRAF2, NCMAP, TSLIG3B, ZNF747, MAMSTR, C22orf23, PDRG1, DRC12, DKK3, COQ4, ASAP3, LCE1D, CEP72, HGSNAT, ZBED3, SBSPON, CRIP2, CKLF, SRGAP2B, CISH, CCDC87, ENTPD5, ENPP5, LAMB2, PRR15, RAET1G, TXNRD3, NEB, TRPM3, RBP1, SHROOM2, POMK, ZNF596, AGBL3, LRRC40, TSTD1, CYRIA, ZC3H12C, SEPTIN1, CFAP61, PRKN, TP53I3, GBX2, PLA2G7, HSPB8, DYNC1I1, CACNB1, PAQR5, FGF5, ZNF808, MAST4, PRRT1, FOXB1, MGMT, METTL22, AIFM2, CTSV, COPG2, PAPOLG, GRIK4, SYT9, BRAF, CXCL12, DLG3, ZNF500, EBF1, PLXNA4, CAPG, CEP85, LEKR1, MANBAL, ZDHHC12, EVA1A, EFCAB13, ANXA3, CD24, SNAP25, MACROD1, GDF9, RSPH9, GNAI2, EIF4A2, PSKH1, KRT8, SLC8B1, CHGB, DPP7, SERPINB5, ACADS, TECR, LCE5A, ZNF93, PGF, SNPH, ZBED6, SHISA4, SLC2A14, MNMIP1, FAM241B, SFRP5, DENND4C, LIPH, SIGLEC10, ECHDC3, SNTG2, LYZ, ERAP2, ZNF506, ARHGEF25, CPXM1, HYDIN, ZNF329, TCEAL3, ZNF160, GK3, AQP3, PAOX, SUGP1, ZNF385A, FXYD6, WFDC12, EOMES, MAT1A, IPPK, WDR97, CCDC89, SELENOP, PILRB, CENPI, TCEAL1, TTC9C, MACROD2, EFCAB5, WNK2, MPZL3, ZNF28, GNB3, SLC44A4, EXOC4, MICB, GPHRA, CHP2, G6PC2, ADGRG1, PARP12, PTPN20, ZNF497, KLF7, SIDT1, ZNF513, HDX, LPL, C1orf54, TMEM217, TDRD7, TNS4, MAP3K11, SVBP, ZBTB49, MYL6, PNPLA1, SYNDIG1, KLF17, GPRC5C, PROSER3, LRRC34, FRMD5, ZFP64, ZC3H3, DKKL1, RAB20, OVOL2, H4C16, PLXND1, MINAR1, MBOAT7, CBR3, PIAS1, RBBP9, GPRC5A, CFAP43, CCDC159, HPD, SLC37A1, CCL2, CTSL, OSBPL2, DCHS1, PPP1R18, MAPRE3, ASB16, MYL10, DMRT2, ADAMTS16, SMIM14, P2RX4, IQCB1, ACAT2, RNF32, DPYSL4, IFT52, ZNF441, PLEK2, DNHD1, DYNLT2, C19orf53, IFNAR1, NHLRC4, YBX2, ZNF365, ZNF680, NIPAL2, TXNDC5, ARHGAP24, IKBKE, PLPP2, EHD2, SYP, ZNF44, CAMK4, RINL, ULBP2, ATP8A2, KIF24, TNFSF10, H2AC8, CDK1, ZNF565, VIPR1, TESMIN, SMN1, ZNF468, SWT1, BEAN1, UAP1L1, SMARCA1, B3GALNT1, ARHGEF1, SLC16A13, PLP2, PDK4, H2BC17, ANKEF1, RAB39B, SNED1, FITM2, ADARB1, KSR2, CCBE1, RTKN, FXYD5, ZNF860, SLC44A2, SLC9B1, NOTCH1, AKR1C2, COL2A1, LOC728392, PNMT, SIRPB2, SCARA3, CARD19, LAMP3, ZNF672, HID1, MIMS2, SYCE3, GPR78, SBSN, HACD2, GET3, TFDP3, C1RL, GBGT1, CYP4F3, PLEKHG6, CREB1, NCCRP1, NBPF9, ANXA5, NIPSNAP3A, RTL4, CFAP300, CBX8, TUBA1B, GFI1, IL17RC, SH3RF3, CFAP57, SAMD12, CRPPA, BMERB1, TMEM134, CIMAP3, ARFRP1, CD52, ARHGAP11B, H2AC19, PALM2AKAP2, ACOT4, SCUBE2, SPMIP8, TEP1, SERPINB4, ZFP41, IFT140, SACK1A, FSTL4, CNTNAP1, NQO1, C19orf73, MRGPRX3, CCNDBP1, TPGS2, NUTM2D, MMAA, PCDHB16, DBF4B, LRRC20, MACROH2A2, OAZ3, PDE1B, ARHGEF35, UBB, CAPN1, KIF5A, DEFB1, TRAF1, KICS2, DEMA1, MYORG, HECW2, TMEM184A, HELZ2, GOLGA6L1, ZNF429, KCNMB3, PRRT2, SLPI, RASSF9, EYA2, CYP1A1, GPNMB, TPBG, PCED1A, CUEDC2, EXPH5, TBC1D3, MYOM3, TM7SF2, SLC22A9, APOBEC3F, INHBA, FMN1, CDK5, HLA-DQB2, DGAT2, SP100, WDR93, TOLLIP, TFPI2, SHROOM4, PSMD5, CFAP251, ZC2HC1C, PCSK4, ZNF135, CHRNE, WFDC2, R3HDML, CORO2B, PDZD2, PGAP4, IL4I1, TOX2, ERCC6L, AGAP9, AGBL2, PCDHA9, DNAJC25, CRISPLD2, C2orf42, H2BC11, WFDC8, KLHL24, WNK4, MYO3B, GRHL3, ADAMTS4, NR5A2, SLC4A8, MAP4K1, PIGP, DYNLRB2, SUPT3H, GALNS, ULBP3, PKNOX2, CDHR1, FAM221A, FLG, DYRK3, TUT1, MYZAP, LNX2, CCDC180, GORAB, XRN2, SUPT7L, KRT15, TAF1L, INPP5B, BIN3, ZNF540, RNF182, NFAM1, MAGEA10, CNTFR, ZNF20, OLIG1, ZNF559-ZNF177, INIP, EPB41L1, ZNF385C, ZNF681, ADARB2, RNF122, EMCN, OLFM2, OVGP1, STRADA, LRRC8A, BMPER, ETNPPL, WWC3, MROH8, MAP7D2, WDR72, PGAM2, CCDC73, VAV2, CERKL, ARMC3, ZBED1, LRRC37A, IFT122, EXD3, PIP5K1C, SMIM11, LMO2, TP53INP2, TTLL3, MYLK3, MCOLN1, ZNF439, MAD1L1, ILDR2, ZNF230, ANTKMT, ACER1, SLC28A2, APBA1, SULT2A1, MAFB, ARHGEF15, DHRS9, DYNC2LI1, GET1, CCSER1, ZNF490, SCN3A, PLEKHG5, ZNF726, MTMR11, AMN1, CPA4, GIMAP1, FBLL1, RASSF4, DPM1, CTNNBIP1, ZNF736, RBP4, POSTN, LCE2B, ANKRD40CL, NPFFR2, APOF, HMGCLL1, CFAP53, TMEM45B, B4GALT4, FXYD3, SOX3, MTMR8, FGF23, NBEAL1, ZFP28, STAB1, PRAG1, GMPR, OCIAD2, ANKZF1, IRAK4, TEX10, PRAF2, CD9, EPB41L5, NLRP3, CARHSP1, PLA2G4E, MROH1, GARRE1, PSMC3IP, IGSF8, APBA3, NPAS2, LIMD2, CTSZ, PIH1D1, IFI6, FAAH2, CYP2S1, ZNF561, ZNF117, FBXO41, GCNT2, OSCP1, ATP7B, PRXL2A, NEK10, CORO6, PLBD1, MED18, NECTIN2, ZNF878, CDSN, ART5, ODF2, MPND, ZNF691, KCNE4, ZBTB47, ZNF280C, GTPBP2, INVS, TTC39B, EXOC7, SYN2, C14orf39, ETFBKMT, C9orf72, GRK4, DEPP1, MMP2, PRDM14, ABRACL, MAP2K6, SNAI2, FOXP4, ZNF487, PCDH19, CTU1, SPARC, CABYR, DPH1, FBXO36, SLC1A2, PTPRM, ADAMTS6, FAM110C, BCLAF3, PUDP, SEC14L2, NAPA, GDPD3, TTC8, CNOT9, RGS5, TIRAP, FMO4, DCUN1D3, PSMB8, MSANTD3, GMCL2, TMCC2, PCSK9, DAPL1, FICD, TCEAL2, EPHA5, IL18R1, PLXNB1, MESP1, PLCB2, LEP, MYCN, NXPH2, ZNF296, PCDHAC2, SBK1, PGM5, CCDC22, GARIN5A, ZFP42, ACCS, MAP2, NUCB1, ZNF714, C12orf57, ATP6V1B1, ADGRE2, LCE1C, STX1A, HCFC1R1, TRIM5, CRTAC1, SPATA33, BORCS8, CLIC5, URM1, CAPN5, ACE, SORBS2, PPP4R4, FHIT, ATP1A2, IRF4, TUBB3, S1PR3, PIAS4, WASHC1, TRIM55, EDN1, MAOB, TMEM40, CORIN, SGCB, IL1A, C8orf48, APOL2, ZNF619, RABEP2, FBLIM1, KLRK1, ITGA8, GLRB, B3GNT9, MAPK8, NEMP2, ZBTB21, DNAJB5, ECHDC2, FBXO15, TMED1, CARD10, LCE2C, SPSB2, ZIM3, EPSTI1, MICAL1, LGALS1, ZNF692, RNFT1, BDH2, GAL3ST4, NOS1, FRMD3, WIPF1, PABPC1L, OR1J1, ELSPBP1, RENBP, TEKT3, CCDC66, RIGI, ZNF611, ZNF583, NRK, ZNF600, ZNF816-ZNF321P, TLX3, MAOA, ZNF841, ZNF724, TNFAIP2, NEU3, HLA-DRB5, RND1, LPAR6, PCSK1N, KDM4A, CD70, TGFB2, CFL1, SOX18, TMEM39A, IGFBP4, USP35, RHBDF1, SPACA5, ZNF578, CRHR1, SIRPB1, ASS1, ZNF324B, TAGLN2, CRYGD, CTSK, RASSF7, LAMTOR3, SUMF2, KIFC1, S1PR5, ZNF100, PRDM10, ZNF83, GRB7, ACP3, MC5R, POLB, ABHD14A, IFI16, HES1, PTPRE, ADAMTS15, GPRASP1, COL27A1, PTTG1IP, TMEM74, C10orf95, C17orf100, SLC31A1, NUDT17, DNAH7, KLK7, NSDHL, LRRC46, PCDHB2, GOLGA2, BTBD8, EFCAB7, TM4SF20, FKBP15, TAF7L, ZNF221, ZKSCAN8, ZNF816, DPM2, MANBA, THEM5, MST1R, ITGA11, H2BC14, HSD11B2, NEK8, STAG1, TCEAL6, TULP3, FOLR1, SEMA6B, ABCB6, CRAT, DLG4, N4BP2L1, ZNF677, ZNF576, SLC11A1, GADD45G, ZNF341, ENHO, DSC1, DSG1, TRAF5, LRRC66, KRTCAP3, STXBP1, SIM1, NIPAL1, WDR4, TMEM200B, ADRB1, H4C1, KDF1, ZKSCAN4, KIRREL1, ZBTB46, MGARP, MORC2, SEMA5B, DNAAF19, UNC5CL, HOXB8, UGT3A2, CRABP2, ASB3, C21orf58, RELL2, PDE4B, ACYP2, NHLH2, TNFRSF1A, CDC42BPG, H2AC21, QRFPR, HAAO, ODF4, PLXDC2, CHAF1B, ADGRF5, BRICD5, SERPINB9, PRSS53, TNFSF15, DMBX1, GPHA2, CCDC32, RAB26, LY6D, CIART, LILRA5, RFX2, MAGIX, APOD, PRAC2, SUOX, NR1H3, COG3, RUSC2, H2BC18, PGR, MICAL2, APLF, VAX1, LRRC73, ZSCAN21, KANK2, ABCA7, SLCO1A2, SLC9A2, ROBO3, TNC, TSPAN11, SGK3, NTRK2, CLEC11A, MAP4K2, H4C2, LRRC17, SERPINB1, CDK2AP2, IER5L, BBLN, CRELD1, BAALC, HIF3A, SOX5, CDK5RAP3, UBE2C, PDGFRA, PLA2G6, H3C2, AP3S2, HOXC11, ESRP1, CA11, LIF, GMIP, SPTSSB, TPPP3, HFE, ZNF396, GPR137C, H4C8, CASP8, KCNE3, WNT16, APOL1, NALCN, MEFV, RAD9B, MAVS, NEURL1B, ZNF254, CYB5B, TFPI, FER1L5, ITCH, THBS4, NEK11, CD82, RAX2, CDCA3, NOTCH4, ACSF2, SLC2A10, ITGA3, CR1L, HAND2, ST6GAL2, C1R, TIFA, TNFRSF9, H2AC15, PRND, APOBEC3C, ZNF287, CD163L1, BFSP1, CRY2, ZNF525, TLE6, GRAMD1C, CASP14, USP20, KIAA1958, RHBDL3, KHDC1, KCNMB4, DDI2, PLAAT3, ATOH7, SYTL5, ROMO1, GSDMA, OSTF1, CDK3, ZNF432, PPP2R3B, MOB3A, PKIG, IGFBP7, MOK, SULT1A1, ZNF280B, EFEMP1, UTY, NTS, DCLK2, C8orf34, BAP1, HOXA2, ADRA1B, CELSR3, BBOF1, KCTD19, OPTN, PPM1M, SNX33, ANKRD1, TXNIP, RIMS2, TLR3, RGCC, MYD88, BBS1, TINAGL1, CIMIP2A, GABRE, TMEM169, SLC25A53, PHLDA2, VWA5A, AP4M1, TUBG1, RNF25, PEX6, H2AC17, ARHGAP23, NRBP2, CERCAM, LBX2, SPAG17, LURAP1L, ZNF688, SEPTIN4, PMAIP1, TMEM132E, SQOR, CDH6, SEC61A2, SLC60A2, ACOT8, SNX21, NME5, CXCL1, PKNOX1, CXCR4, RANBP3L, PPP1R3D, CCK, WIPI1, SPATA6, AK9, HSD17B8, TMEM44, ADAMTSL3, CRYAB, CLDN16, PORCN, H2AC1, HLA-DRA, THBD, WDR81, EBP, GPR155, FGD3, PIK3IP1, RDH12, BTBD10, PRR5L, TUBB4A, HMX1, DECR1, ITPRID1, POU2F2, MAN1C1, PCK1, MAP3K15, FBXO8, RTF2, SCAND1, RNF144A, ZNF33B, PRR27, NMU, PPFIA4, NINL, EPHX2, TRIM56, SOWAHB, MNS1, PLAC8, MIF4GD, MYLK4, C20orf204, CHMP2A, GRIP2, TRPM6, KCNAB2, SLFN12L, HIGD2B, CRIP1, ADAT3, ZNF667, GPX3, MISO1, BRINP2, LSMEM1, CYP7B1, SPACA6, CEACAM19, ATCAY, ZNF273, CATSPER2, SLC31A2, ZIK1, PALMD, GAB3, RD3, SYDE1, FN1, NHLRC3, GOLGA1, ZFPM1, ABLIM2, EXOC6B, MPL, ZBTB8B, AP1M2, MYLK, ZNF597, FAM149A, CDK18, PLEKHB1, COL6A2, AHRR, RNASE4, TMEM53, MSS51, GMCL1, CYP2W1, MYL11, APOL6, CDS2, BIVM-ERCC5, IFFO1, TCEAL7, OLFM1, KIF16B, C11orf71, HMCN1, USP51, RIPK4, PHYHIPL, KATNAL2, RABL3, WBP4, ERP44, ZNF85, HOOK2, SLC16A4, NOS3, NDUFV3, OAS3, VAMP5, MEIS3, ELMO3, NLRC3, ZNF530, LARGE2, WNK3, ZNF771, LRRK2, ADAM19, TMEM35B, APOE, HDAC11, ECT2L, SVEP1, BAGE5, CD109, ZNF718, IFI30, ZER1, CEMIP2, ENKD1, STPG1, GNG10, IQCK, ZNF426, LARGE1, SUPT4H1, HILPDA, CNPY4, PF4V1, NT5E, AREG, TBX4, VWA1, CD99, TGFB1I1, SHISAL1, PIWIL2, MT1E, ENPP2, SLC35A5, ARMCX4, SWSAP1, FAXDC2, FAM167A, CD83, TMEM74B, CLCN2, MAN1B1, IGFBP3, MAP1LC3A, NR2C1, NAGK, PAPPA, ITGAX, MLST8, STARD9, NMNAT3, PARP14, RFX3, PHPT1, TSPAN9, CDCP1, DAZAP2, SLC35B2, ZDHHC22, TMBIM1, DRC10, GBA1, WWOX, ZNF792, CD74, AZGP1, CCNI2, SH3BGRL3, IFITM3, CYS1, RBM43, C11orf52, GGTLC2, ACSS1, CRYM, FAAP24, SAT1, NAA35, ZUP1, RDM1, PCDH1, ZNF253, PLEKHH1, CKLF-CMTM1, GPX4, SEMA6C, DNAJC4, C4B, NRG4, DDX25, MTCL3, IFI35, RAB11FIP3, ZSCAN32, VEGFC, PGGHG, PRPH, ZNF737, ZNF486, TFEB, ZMYND10, ORAI3, TMT1B, CPED1, IFT80, SELENOW, MME, BHLHE40, PLCD1, PPP1R3F, ZNF80, CTF1, FLCN, LMTK1, TBC1D17, DMRT1, RIMBP3B, TMC6, ADHFE1, PGM2L1, NUP62CL, APOBEC3D, DNAI7, VPS33B, CCDC74A, RPGR, DNM2, ZNF793, WDR31, STON1-GTF2A1L, CNN2, NANOS1, EFNB3, SCARF2, CPT1A, LDAF1, CFAP70, ST6GALNAC5, ZNF883, ASCC1, C3orf70, ADORA1, DAPK2, EBF4, CDH1, IGSF9, TMSB15A, ANGPT2, CCDC57, CCL22, NIPSNAP3B, CUL7, BSPRY, PPP1R26, MAP1LC3C, ANKRD37, ARMCX3, SHC2, MCF2L2, PDE6B, ZNF784, ZNF528, ANXA9, ANK1, ANKRD23, ISLR2, SH2D3A, SCAMP4, KCNA7, KIF6, KCNN3, PEX39, MLANA, ID2, CABP5, TAS2R20, SORCS1, MOCOS, LY6G6C, GSN, TRIM36, APOBEC3B, PTRH1, ZNF492, ZNF189, MTHFSD, RNASE1, SDR42E1, TMEM106A, DLK2, GK, S100A10, DERL3, ZNF613, IGSF11, DYNC2I2, PKP1, PARP3, SPTLC3, SPRR1A, KIAA1755, ANKMY1, ZNF337, CFI, ENTREP1, HOPX, WBP2, PIR, RHBDD3, ZNF320, SPINK5, NR6A1, FAM50B, SLC2A6, KRT1, ZNF791, SERINC2, PDE7B, PROCA1, H2AC6, KLK8, IFT88, KCNH6, SLC68A1, TBXAS1, AK1, HLF, AIRE, TMEM63A, CLUL1, FRG2B, C19orf81, SRC, KATNIP, AMY1A, TTC21A, C2CD4A, ASF1B, RUMY2, ACTR8, ZFYVE27, OXTR, DIP2A, SYNE1, HMX2, F11R, BBIP1, PYGO1, SERPINF1, DOLPP1, HMGCL, KPLCE, TMEM37, ZNF98, PCYT1A, SNAI1, DNAJC25-GNG10, INS-IGF2, TRMT2B, KLHL4, ZNF430, MAP3K14, ZNF546, YJU2B, NANOG, BARX1, HYAL3, TAF8, ZNF595, PRTFDC1, MOB3C, CASP4, BTBD19, MX1, LIPT2, TCEA2, PLPP5, PLD3, UBOX5, ITGA7, DNAAF4, ZCCHC18, PLEC, RHOC, ZNF433, EMX2, SLFN5, UGP2, CH25H, LSS, C4orf33, F8A3, CXCL17, RAMP1, NGEF, ZDHHC8, CEACAM8, LPIN3, PGAP6, CPPED1, PEX11G, CCDC15, LAMP2, PGLS, MMP24, FLRT3, CRABP1, TSHZ3, PYROXD2, L1TD1, ACD, MRO, HMSD, TUBA8, RCAN2, UBTD1, AFAP1L2, LOXL1, PARVB, SNCAIP, ZNF225, ELP1, TMEM200C, ATG4B, ABCF3, TEDDM1, TP73, SNX11, SRR, PODNL1, ANXA1, ODAD4, RASGRP3, SPATA4, BUD13, HSF2BP, MGAT5B, NAAA, ASB9, ZNF700, FBLN7, PRDX2, WDR24, HERC3, ZNF880, ECM1, ZNF560, CA5B, DDIT3, RFLNB, LAMA5, CCDC163, PHYHD1, NAALAD2, FXYD6-FXYD2, COL25A1, AKR1D1, C10orf67, CASP9, ACER2, TASL, ZG16, TTI1, PPP1R3E, CELSR2, LMBR1L, ALAS1, MDH1B, AKNA, PRKD2, KIZ, ZNF440, GCNT1, RBKS, SHOX, TCP10L, CYP27C1, ZNF354C, BLZF1, RASSF2, SLURP1, BRD9, ECD, PPAN, LY96, PCP4, NSUN3, HAS2, CTSF, HLA-DPB1, WTIP, CFAP95, VAX2, NDC80, OASL, DRC8, SLFN12, CAMKV, ARHGDIB, DOLK, RAB5IF, C1orf141, FCHSD1, TMCO4, CCDC157, ZNF222, SCEL, PPP1R42, FSTL3, CTC1, ALDH2, ADAMTS2, ZNF862, FOXE1, YBEY, IRF5, TMEM266, GALNT15, SYCE2, FUT3, DGKA, MSH5, RLN2, SYTL4, ABAT, SYTL1, LRRC75A, DERA, ZNF43, SDR39U1, MLKL, ZNF653, SLX4, COL26A1, CD36, ADAMTS13, S100PBP, NAV1, CHRNA10, PDZD4, MEI1, PTN, C6orf141, H2BC15, TIGD4, MVB12B, ATP8B1, NLRP8, BMP3, PTGR1, NCOR2, ITFG2, CRLF1, NIPAL3, TBC1D19, SAMD9, TMEM182, C5orf46, ZSCAN31, NRGN, ABHD1, SHC3, CFAP90, KCTD20, LRRFIP2, DZANK1, BOC, HIP1R, POLN, FGFBP1, SFRP2, ZNF671, EXD1, GATD3, WDR76, PFKL, ZNF239, WDR5B, PGBD4, MIEF2, CLMB, LRP1B, ZNF91, ZNF813, TMEM50B, TVP23C-CDRT4, PAX7, ZBTB7B, SHD, DECR2, ATF6B, SSH3, RASAL1, ZNF470, CCNA1, ZFP37, CSTPP1, PCDHGC3, PARP9, ACSS2, EPS8L2, ZNF275, IGSF10, SCUBE3, GPR162, RAB19, LDLRAD4, RBP7, RSPO3, USP54, FUT1, ZNF844, CD99L2, SDC4, KRT2, DHX35, CLDN7, ZNF165, SNX16, VAMP8, UBE2L6, KRABD2, PLAU, ZNF446, RIBC1, BCL3, CCDC40, DDX19B, FBXL5, UPP1, ARHGDIG, BMF, NPFF, LMNTD1, PREX1, ZNF491, BCL2L1, ZNF90, ABRAXAS1, GAS7, ZNF682, TMEM176B, ZNF845, PTGS2, CC2D1A, PPP1R15A, ZNF423, KIF22, SLC25A40, PLEKHF1, HSPA2, HFM1, DYNLT2B, PPP1R1A, FBXW9, KIF27, ERAS, EPHB6, FBXL6, CCDC170, SPINK2, BCAS3, KCNJ2, SIPA1, CFAP221, TPRG1, KRT19, PTPDC1, ELMOD3, ZNF23, CNRIP1, SPATA7, LRRC23, RNF207, ZNF443, CNKSR2, PCSK1, ZFP1, H2BC5, TFPT, PHF11, MYL9, PBX4, TCTN1, ZNF461, TMEM154, ANXA4, AK8, RAB9B, SPC25, ZBTB20, TBC1D22B, PTPN6, ATXN7L1, SLC45A4, THAP8, WDR27, REEP2, IFNAR2, SPINT1, ARMCX2, PNPLA3, AGER, LAX1, DNAAF11, MLH1, IAPP, MUTYH, ZNF564, MAPK15, CASTOR2, PIP5K1B, STX10, TMSB15B, INSM1, PIMREG, ZNHIT2, PIGU, ATL3, PEDS1-UBE2V1, WFDC3, HYAL1, PRIMA1, TRPM4, SDR16C5, H4C5, CCDC120, FBN1, APOA1, WNT4, RAB36, ZNF334, ZNF836, REM2, LDAH, C5, TBC1D16, CYP2U1, ADCY7, TMOD1, SKA3, LRRC37A2, DNER, TSPAN4

Column: 12864_2018_4810_MOESM2_ESM.xlsx-3R-Unnamed_1; 12864_2018_4810_MOESM3_ESM.xlsx-3R-Unnamed_23
Genes (1410): C9orf43, C1orf53, TRPV2, CHAC1, SPSB4, NFS1, STK17A, RHEX, KRT16, HHIP, NPPC, EXOSC4, NDUFAF6, MRPL40, WDR74, SCG3, S100A9, GPC6, ZNF589, AMMECR1, KLF7, TLCD3A, STEAP1, MBNL3, NDUFAF2, DGCR8, GTF2H2C_2, HSPE1-MOB4, ASAH2B, C14orf93, KLHL21, CHCHD10, NUDC, ATF7IP2, INCA1, ZPR1, TMEM74, GASK1A, MYL10, TSPAN19, NDUFB9, GMPPA, RFFL, NOL4, MDGA2, SYP, QRICH1, PPP6R2, TMCO6, RBM15, RASSF5, CR2, IFI44, ARHGAP22, SIDT1, ENPEP, ARL10, EHD3, ADSL, PPP2R3B, DIRAS3, ADM2, IMPDH1, CDH7, SERPINE1, RSL1D1, TATDN1, PPP4R4, DUSP28, PLA2G4E, LILRB1, PRKX, TNFSF14, AP2A2, AREG, RPP25, PHC1, PSMD3, MRPL13, FARSB, LIX1L, CHSY3, TMED7-TICAM2, EPHA3, CDH4, C1orf141, PLD6, ZNF296, ACTC1, RPSA2, CELF4, GRK4, SLC39A13, KCTD8, SH2B1, EDNRA, NDUFAF4, REEP4, FMO4, GSDMD, PPP1R3F, ZDHHC14, KCNG3, UTS2B, SEC61A1, GALNT13, TBX3, ZNF526, EIF3B, SPRYD7, MATR3, DRC3, CENPK, NDUFAF5, PHOSPHO2, SLC25A19, DPYD, RAPGEFL1, FAM133A, PDIA5, USP9Y, ARL2, NKD2, KCNK2, SGF29, SPRR1B, ANKS3, PALD1, GXYLT2, TMEM39A, RIOK2, PIGR, BRME1, LRRC46, ETV3, FOS, TSPAN7, DISP3, SLC44A4, PODXL, TTC27, MCF2L2, THG1L, MRPS23, PSMA6, TCOF1, TNS2, H2BC14, PDCD2L, PRDM16, RPS7, RAP1GDS1, CBX8, TIPARP, DCTPP1, NELL2, SCN1B, FNDC1, SLC44A5, ARSB, GRB14, EIF3D, HBEGF, HNF4G, ROBO2, METTL15, WDR73, EXOSC5, SRF, ZNF777, PTPN23, NOP56, ETV4, ASPRV1, XPNPEP3, BARX2, FBXL16, ADCK1, FARSA, EPB41L4A, CACNA1B, NEGR1, FOXN4, PLGLB1, UNC5B, SEC31B, BNIP1, EAF2, ZNF598, PTGER2, KLF10, BOD1L2, SLC9A4, RASL11A, TMPPE, ABHD17A, SLC7A5, ADCY3, GTPBP3, ZNF174, CCDC85A, LZTS1, XRRA1, TRAIP, TENT5C, CCDC74B, EFNA3, SPANXN5, IQCH, IL12RB2, TARS3, NAPRT, SLC39A14, MILR1, ZNF484, DCAF13, PITPNC1, YDJC, VWA2, CD3G, IL15RA, SPNS1, S100A14, BOD1, RFXANK, METRN, MTHFD2L, ZNF835, TSPAN2, MSS51, LAMC3, PFN2, CARM1, SMOX, HDAC5, BCAT1, ANKK1, ANAPC4, ERCC8, AKR1D1, FABP5, CLK1, SLIRP, LNPEP, C5orf63, NSA2, KIF5A, EIF3H, HMOX1, ITGB1BP2, ZKSCAN7, EIF2S1, LATS1, KLLN, ARHGAP8, ETV5, MTHFD1, MCAT, UNC79, ACTN2, ABCC2, PACRGL, SELENOM, STK10, KCTD7, GALNT18, ESS2, HOXB5, CNTN1, ADAMTSL1, SHMT2, PALM2AKAP2, ADAM33, ZNF670, HLF, IL23R, KMT5C, REEP5, C8orf33, CACYBP, SERTM1, B4GALT7, HCN3, WNT3, FAM81A, OPRK1, NOCT, BRAF, DNAAF3, WNT5A, MYL5, FGD6, NPC1L1, EPHB1, TMIGD2, ZNF365, MRPS22, LRRN1, C2orf81, FAM174A, DOCK6, AKR1B15, TNFSF4, BCR, SLC2A4, INSM1, NGDN, SERHL2, DLX1, XAF1, GAB2, GPRIN1, DLGAP1, NME1-NME2, FAM90A7, CACNA1H, ENPP6, GALNT16, PTAFR, UBALD1, LRP5, KCNMA1, TEX11, ZNF436, SLC7A2, GRTP1, GPD1, ZFYVE28, YIF1A, RPS27L, KRTAP19-5, SLC39A1, NME1, NADK2, RPS6KA4, LIN7A, TEF, PPARGC1A, PLPP1, MRPL11, RBM12, EPGN, SRA1, MCM5, ADM5, ENOX1, AEN, KRT6B, NHSL1, PRMT5, CD44, MRPL35, TADA2B, NOL11, EPHA5, EIF4EBP3, SLC43A2, EIF1AY, PIK3AP1, PELI3, HSCB, FAM131A, CPLANE2, CHDH, GNL3, TUBA4B, MUSTN1, ABCD2, NAB2, SAP30, KCTD19, TXNL4A, BUD23, P2RY11, PRAG1, CHORDC1, NFKBIZ, KLHL29, BTNL9, ABCB5, CD36, DARS2, SLC7A6OS, STARD13, ABTB2, ZNF581, PCOLCE, MCIDAS, ZNF653, DOHH, SPRR1A, S100A7, NANP, ARHGAP20, CTH, CNGB1, PYCR1, MBD6, AMDHD2, PDSS1, HSD3B7, FAM124A, KCTD17, TUBA8, ZNF488, SHISAL2B, SRL, NLRP11, CALCB, PLCB3, SLC25A34, GZF1, COQ8A, CEBPB, RASSF1, SERPINB4, LRRC37A3, DYNLL2, PREX2, ST3GAL4, KRT14, GPR37L1, CPNE9, ZSCAN5B, NR1D1, MDH2, CDCA7, TOE1, RPL17, GRPEL2, NAGPA, MATK, NSMCE3, VDR, ACOT11, TNFRSF10B, AQP11, C19orf38, NPAP1, INKA2, SLC25A25, VSIG1, ZNF622, DDX56, PEMT, RARS1, TMCC2, TIMM21, COL16A1, TVP23A, EFCAB10, WSCD1, PANX1, PLCL1, WNK4, SYDE2, NEB, CTSO, PRORP, AHDC1, PNPT1, LOX, SLC75A1, PAK5, SRM, XYLB, MICAL1, C1orf162, ADRB2, EML3, ATOH8, SH3PXD2B, PDGFD, RFX1, SH3RF2, PRR16, WDR77, LDLRAD3, LYRM4, COTL1, MUC22, UBE2D2, RCC1, B9D2, TMPRSS11B, TPPP, ANKRD24, ZKSCAN2, KLRG2, SPIN4, PPIP5K2, USP2, INPP5D, RPS19BP1, THEM6, PI3, DDX41, KCNQ2, BZW2, ATG3, RPL26L1, NUDT18, DUSP1, NCOA2, FKBP14, ZNF276, ZBTB17, SLC24A2, CCT3, TNFSF12-TNFSF13, GCNA, PTGFR, NAP1L3, GABRA5, HERPUD1, PRKCD, ENTREP2, CYB561D1, SESN2, GNRH1, IL1R2, DRC2, ASNS, RBFA, AGAP6, IPO4, PCDHB9, DDX49, CYRIB, STAR, TBXA2R, ASPN, NOVA1, ADGRA2, PGBD2, JAKMIP1, MAPKAPK3, PIDD1, CDC23, CRMP1, RUNDC3B, UTP4, OTUD6A, QDPR, CDC42SE2, PELI1, POPDC3, STC2, MRPS2, LMF1, HTRA4, EML6, IFNK, TRIM41, GDF6, HOMER3, DACH2, FRS3, MRPL2, GPR78, PADI2, RMND5B, PCDH20, PISD, ITGAL, NKAIN1, FBXL12, LOC728743, FNTA, SRRM4, SIX5, PPID, ALX1, LGR5, PHACTR1, ADCY9, MYH3, GLB1L, TLCD4, IGDCC4, CYCS, DKC1, FMNL2, PRR23A, FAM53C, TIGD6, NECTIN4, FGL2, EGFL8, IRGM, FAM168A, SLC5A6, RAB3C, CFAP69, NDUFS4, CHST1, USP29, FJX1, RNF2, CLEC4C, COA7, TSHZ2, TAF1D, PDZK1IP1, CC2D2B, B3GNT3, SOX12, ZNF696, LCE2B, TSEN15, RARB, PPM1J, SOX5, RCN3, LRRC45, RPL34, RPP40, CREB5, NOP16, CHEK2, TMED8, BCS1L, MLST8, DOCK3, PCDH10, ATXN1L, PRELID1, TMC5, MFAP3L, DENND3, AGO2, AURKC, KLB, MRRF, SNRPA, GALNT15, EHBP1, KCTD15, SLCO5A1, AFAP1, EPPIN, HK2, IGFL3, CNNM4, TLL2, LRFN3, NPM3, IMPDH2, WRN, RUVBL1, WDR93, RSAD1, TFEB, ATP6V1E2, PRRG4, RPS17, GPR87, SLC25A3, SESN3, ANXA8L1, ADRA2C, WDR4, RSPH1, SORD, VIPAS39, ALX4, MYRIP, RASL10A, PWWP3B, DGCR6L, ITGB4, DDX21, PES1, PREX1, ZFP69, GEMIN5, TCFL5, CMPK2, SIK1, CMBL, MICOS10-NBL1, CHODL, CLEC2D, PKNOX2, ARG2, PAPOLB, GAR1, PDSS2, RPS4Y1, JCAD, CYP27B1, COG8, PRRT4, QRICH2, XYLT1, BDNF, HSF1, SLC6A15, PDCD5, PDE6A, GALNT14, CFAP43, FOSB, CAPNS2, ZNF347, TSR1, KHDRBS3, S100A2, PPFIA2, PA2G4, GEMIN2, FAM151B, RNF19B, CNTNAP4, INHBE, RORB, KCNH5, WDR41, ESRRG, PRR7, GFER, TMEM132B, ALKBH2, HYDIN, SLC30A4, CCDC17, PLPP5, NUDT4, FAM131C, PATE2, NR4A3, FZD1, EIF2D, SMIM3, CNTNAP1, TMEM100, C11orf24, ACVR1C, GPR83, ID3, EEF2, MNT, COXFA4L2, ZNF713, NHP2, L3HYPDH, CAMK4, RGPD6, YY1AP1, TRIB1, CBX7, WFDC12, SPINK6, PRR29, CMSS1, SEMA6C, IL1RN, MAN2A1, SLC5A2, LY6G6D, TMEM236, ARRB1, CLMP, IL17RC, ZBTB45, FBXO32, TEDC1, NHERF2, SFXN1, FCHSD1, WT1, ZNF354A, PRICKLE1, MAP2K5, KLRC3, GHR, KAT5, ZNF415, MVK, SSBP4, USP43, PTDSS2, THBS2, CEP152, PAICS, CDC123, MRPL10, PECAM1, NUPR1, PROK2, CPEB3, PRKAG2, DNAJB13, NAP1L2, BTF3, TSNARE1, RAVER1, ZBED2, BBC3, ADAP1, CYSRT1, IMP4, SYT1, C22orf15, ZNF408, TRIM8, SLC24A4, FOSL1, RPUSD4, ZSCAN5A, YJU2, NOPCHAP1, RTL10, CASP14, OXLD1, PSMB10, B3GAT1, TAL2, MYO7A, DTNB, TMEFF1, FPGT, TRIM72, ZNF543, SHANK3, EPHA6, MC2R, FUT9, MAPK12, NPAS1, LGSN, RPL8, BNIPL, HSPA1A, ZNF669, GNB5, VARS1, DHRS2, CNOT3, RHEBL1, TINAGL1, POLR3G, DHODH, RANBP1, TSPYL2, MSRA, CLK4, PAQR4, DEFB126, DCAF5, CACNB4, TNIP2, TBKBP1, ITGA2B, IL1B, SERP1, SHC3, DGAT1, IFI27, CXorf38, APRT, WDR17, RPS29, WDR12, KCNQ5, UBE2J2, HLA-DOA, FASTKD1, SEC14L4, LARS1, MRGPRX3, IL11, MAP1S, GREB1L, GEMIN4, BORCS7, RPS23, ZNF236, XPO5, FUT1, FHOD1, GLS2, R3HDML, LANCL3, CIITA, GALNT5, HMGXB3, CDK20, TFB2M, ID1, GLTP, ZNF559, DGKQ, RPL36AL, PPP1R37, HS3ST3B1, UBIAD1, MED25, HDAC4, KIT, RUFY3, OAS2, CHKA, NRG2, PAK1IP1, NSMCE2, RSAD2, BEX5, SNAP25, RASSF3, CCDC47, PILRA, RRP1, CUX2, SLC1A2, PELI2, IL2RA, PLXNC1, RPUSD1, FBXL19, NIFK, SYNGAP1, PLPPR1, RIMKLA, SLC45A3, NIP7, MRPL22, FAM120C, ARSG, PLA2G4C, ZNF865, PTBP2, RGS16, VPS37C, FANK1, HDAC10, TMEM150A, SZT2, TNFRSF10D, PHF20L1, AIPL1, TMEM243, BRSK1, NOP9, TIMM8A, PCDH11Y, ACVR2B, DTX4, CUBN, CRIP2, MARK2, HEXD, LIN52, NANOGNB, TTBK2, TMEM145, SERPINB2, MEX3A, HSPB9, ZNF827, TXK, TK2, ZFHX2, SNCG, STXBP5L, BRIX1, TEDC2, TACSTD2, EGLN3, ITPK1, SUB1, RPL4, ARC, TIPIN, MT1E, RFPL4A, MRPS27, PYCR3, ATF4, RSL24D1, ZC3H12B, TAF9, LRRN4CL, MIPOL1, LRRC66, ARHGEF10, SNU13, CNIH3, FOXD2, UTP23, PDZRN3, ERBB4, SLC35E2B, EPHX2, TUBGCP2, CCDC136, FKBP8, ALPP, PRDX1, NUAK2, ZFTA, XBP1, SQLE, S100A6, PLA2G4A, SIK3, THUMPD2, DEPTOR, SENP3, PTCH2, VAC14, VAMP1, PACRG, ACVR1, PLTP, IL1A, OSBPL7, PLD2, BOP1, RSPO2, SNURF, MED15, CHL1, VSNL1, PHF7, ABTB3, HEATR5A, ZNF16, BSN, EBLN2, MINK1, SCMH1, HRC, RAB26, NT5C, ACVRL1, CYC1, EARS2, RPS10, CYB5A, PPP1R2B, MAPK8IP1, DUSP8, ST6GALNAC5, SLC14A1, WDR36, THOC3, ETV1, SDHAF3, CGNL1, MEMO1, UTP15, TMEM259, TXNDC15, RACK1, CHAC2, DNHD1, XRCC3, CAMKK2, RPS14, ETF1, CERS1, BDKRB2, AXIN1, SULT4A1, SMN1, DSEL, MAP2K6, MZB1, CDH24, ZNF80, ARFGAP1, FCSK, RGMB, HAGHL, IKZF2, SLC1A3, PRKCH, SPATA17, HSPA4, NPM1, TNR, RPF2, ZNF626, NTMT1, ALDH8A1, GLI1, CCDC85B, POU5F1, CLMN, A1BG, TP53AIP1, KRTAP19-1, DPF1, MIOS, TRIAP1, SRXN1, LPAR3, SLC9A9, SLC25A28, KIF1C, MEF2D, DAGLA, CLDN18, LTB4R, ANKRD13B, RASGRF2, TRIM39-RPP21, DMRT3, CDKL1, PURA, MRPS30, SYT16, NOTUM, KRT6A, SLC36A1, PDE4A, CYP1A1, CACNA2D2, FAM167A, INTS13, ADAM8, FGFBP1, PPP1R14A, RIMBP3B, ADGRL3, B3GNT7, HTR3B, SMN2, ZNRD2, KCNJ14, IKZF5, TERT, ZMIZ2, RRP15, RFX2, ZNF454, TIPE3, SPTBN4, MRPS5, XTBD1, FST, TOX, ADRB1, ZNF335, ANK2, MED26, E2F8, ASIC3, CCDC134, SCRIB, GLI4, TRIM45, AATF, PRKAB1, EPRS1, MAML1, EEF1D, CXCL5, NALF2, NOX4, POLR3B, SH2D5, ST8SIA4, KCND1, UCK2, MTHFD2, MTMR1, AP3S1, GFUS, RHOJ, KCTD1, ZNF79, CRIPTO3, UQCC4, TLN2, IL24, CDCA4, RIOX2, SLC27A5, TIMM44, TOB1, VRK2, SIN3B, ZNF169, ZNF70, GCC1, MAGEA10, ZNF485, PPIL6, PLCXD3, DUSP7, SOD2, DNAH12, NR2F1, NDRG1, SLC3A2, ANKRD34A, NR1H4, EMP3, TTC1, C11orf68, TMEM191C, ZNF550, PRDM6, PSTK, SNAPC2, HSPD1, LHFPL5, NLGN1, RHCG, SALL3, PGR, HMBOX1, PPRC1, LIN9, NPAS3, SUSD6, SETD9, NHLH2, HSPA1L, PPM1D, ARHGDIB, ERN1, MEF2C, OSR2, PPP1R13B, SIAH1, NSUN5, LYRM7, CFAP184, ANKDD1A, H2AC14, EEF2KMT, PLA2G10, DCLK2, FAM133B, SERPINB7, F3, THSD1, DNAAF2, ATOH7, SLCO2A1, ARMC10, LHFPL2, SLC1A5, KCNB2, ZNF689, RGCC, MDH1B, DOK6, DNAAF6, OXCT1, SPTBN5, FAM156A, MYC, SSUH2, PTRH2, VN1R2, TMEM62, RFNG, CCDC85C, FLYWCH2, STAMBPL1, SNTB1, PGCKA1, HCAR1, SPACA9, NKX2-1, RPL37, SLC4A7, NSUN2, SLC29A1, PCSK1N, EXT1, TAP2, CCDC71, DDIT4, MEGF11, SRP19, MCC, TRAP1, SLC6A6, ANKRD30BL, SLC43A1, RPAP1, EIF2B2, MRPS25, PVRIG, COX7C, CCT5, SLC26A4, TM4SF1, KLHL28, NDST3, TTL, KCTD13, NEXMIF, CALHM1, PRKD1, WWC1, PRAME, SLC8A1, WDR27, CCND2, CCND1, C1QBP, SSX2B, HFE, KCNH6, DNAH11, HSPA9, NOB1, COQ2, TOP1MT, GPR4, CSTA, SCAMP1, JTB, ZNF789, ARK2C, PPARGC1B, SLITRK5, NTM, DNAJC2, ATAD3A, ZFP2, SP140L, CTAGE1, ZNF420, BANP, MANEAL, EIF3G, LAT2, KRT5, FOXI3, UBE2QL1, GJD4, COL1A1, ST3GAL1, RPS8, KLK10, ERN2, RAB40AL, CACNA2D1, CHMP4C, TNFRSF12A, PLA2G2D, KRTAP21-2, CARMIL2, IL32, RRS1, PDE3A, CYP3A4, SLC30A8, ENO3, NECTIN1, PHRF1, HSPA1B, COL9A2, CHGA, AOC2, LRRC25, NEK3, TRIM47, NAGS, LAT, NDUFAF3, MRPL1, TIGD5, ZIC5, CISH, ADISSP, TNIK, SLC13A4, TIGD2, GJA3, DERL1, TRNT1, ATP23, TRIM74, MORN1, ALS2CL, MGST1, RAB39A, GPR176, RAB6C, ZNF7, SPHK2, CYFIP2, RBM3, PABPC4L, TRIM9, ZP3, PDZD2, ZIC3, FAM184B, ACSL6, KANK4, ATP8B2, LGI2, FBXL6, COMMD10, AFMID, TCHP, NWD1, MAP1A, KRT6C, HELB, CLPB

Column: 12864_2018_4810_MOESM1_ESM.xlsx-KEGG_pathways-Table_S1_Microarray_data_and_gene_enrichment_analysis_of_the_CCHCR1_Iso1_cell_lines
Caption: In the present study we used stably transfected CCHCR**1**  Table S1. Microarray data and gene enrichment analysis of the CCHCR1 Iso1 cell lines. Gene expression profiling data of microarrays from the Isoform 1 CCHCR1-HEK293 cell lines. Gene enrichment analysis of differentially expressed genes using the KEGG pathway analysis of WebGestaltR and functional cluster analysis of the DAVID. (XLSX 305 kb)
Genes (192): TMEM170A, CCND1, TNC, DACT1, ABAT, CCN1, C1QTNF1, SOX11, NMUR2, CLU, DPP7, MYOF, COG4, XPO6, DNAJC15, AMFR, ANKRD46, LYRM1, MYCN, NTS, TNRC6B, ZNF486, CNKSR2, GSN, KRT17, VAMP1, WDR59, RAB27B, LRRC7, OR1F1, CELSR1, NIP7, GPR50, UPP1, COL12A1, HSBP1, PMEPA1, FLNA, NFATC3, ZNF597, AR, YLPM1, PBDC1, ARL2BP, PLEK2, AGA, ZNF83, SCUBE2, ZNF253, LOXL2, APRT, SMAD7, TGFB2, MYO10, GABRB3, ZNF730, DSEL, ZNF682, CDC42BPB, MGST1, SULT1A2, MYH9, AARS1, ITGA8, NEFM, ELSPBP1, APOBEC3B, MAOA, NRG3, PIR, MLLT11, TSPAN12, ACTN1, ADCY1, ACTBL2, DNAJA2, BHLHE40, ZNF667, CFAP20, GREM1, COL4A1, DCTN5, ZFYVE26, TXNL4B, NKAIN2, CEP20, ATP1A3, KIAA0586, HPGD, MMP2, ELMOD1, GK, RNF114, GLIS3, GUCY1B1, POMT2, NETO2, BNIP3, ENC1, OLFM2, LRP1B, FN1, PTN, PRKCH, SULT1A3, GABRQ, PSMD7, SULT1A1, GABRE, CMTM1, IER3, SYNE2, EYA1, ITFG1, GPC3, ECI1, AFF2, LAMA4, ITGB3, TFPI2, ZNF681, PRKCB, MAMLD1, MYC, NQO1, AJUBA, CPS1, BFAR, PMAIP1, TRAP1, INPP5J, SIPA1L2, MRPL28, PLCG2, CCN2, BBS2, LRP2, CNN2, FBN1, JAG1, DCTPP1, KLHL4, NDST4, BMPER, EGF, UBFD1, ADAMTS1, RBL2, SLC9A8, SPTLC2, CPPED1, EMP2, CD44, LIPG, PRSS23, LAMB3, CMBL, NME4, ACTA2, GPM6A, HDIP1, ID4, ZNF827, ZNF808, FIBIN, CIAO2B, CYP1B1, SNAI2, STAU1, ST6GALNAC3, NOB1, RFX6, GSTT2, IFI16, FTO, AHNAK, PKIA, ADCY2, CCHCR1, KLHL14, ZCCHC12, LRRN1, MVD, CXCR4, NRK, ZNF536, HOXD10, CNTN4, COQ9, HSPB1, ANKRD1, COL5A1
